Paper: PMC10083374
Source: Rummagene, which extracts columns of genes from supplementary tables. Genes are given as human symbols even where the study used another organism, and not in the table's order.

Column: Table_2.xlsx-Sheet1-Table_S2_Univariate_cox_regression_for_GARGs
Caption: Click here for additional data file
Genes (670): B4GALT4, RNF121, ZDHHC12, NUDC, CHST6, POFUT3, PLOD3, PXYLP1, POLQ, VAC14, ARSB, PRMT5, CYTH2, GPHRB, FGD6, GOLT1B, ASH1L, ADAM17, TGFB1, MAN1A1, GCNT4, PKD1, ZDHHC16, MAPK1, TLR2, AVPR1B, SLC30A5, DDX54, SCAMP1, BLZF1, SORT1, ST6GAL2, TMEM132A, SLC2A1, B3GALNT1, B3GNT7, SLC26A11, MICALL1, GNAQ, TMEM167B, RP2, STMN4, GORASP1, VAPA, HS3ST3A1, GOSR2, CAND1, B3GAT3, SEMA6D, LYN, NAGPA, NAA60, ARFGAP2, RAB3B, YIF1B, CANT1, GABARAPL1, ZDHHC21, LMAN2, MMP14, TRIP10, ATP1A1, SYBU, ZNF148, ZNF622, CD33, RIPOR1, PHETA1, PLEKHA3, PICALM, ARFRP1, ARL5B, GALNT13, GLA, CLTC, AJUBA, MARCHF2, TM9SF4, SLC33A1, ARHGAP21, SVIP, IFNGR2, INPP5E, MPHOSPH9, MOB4, UBIAD1, TMBIM1, TM9SF2, AP1M1, ATXN2, TMED2, HCK, NSG2, NOSIP, DENND5A, SRCAP, WLS, CEP85, KDELR1, BET1, NRAS, KRAS, CD44, PREPL, DHCR24, NAA11, AFTPH, NSF, DEFA5, NAPEPLD, DUSP26, ASAP2, ARF4, EXT2, ECPAS, XYLT1, CDK13, HTT, NOD2, GALNT3, WAPL, GIGYF2, IFT20, CUL3, OSBPL9, FUT8, YIPF1, CLCC1, PGAP4, RAC1, INPPL1, ATP8B2, CAV1, VIPAS39, MAN1B1, TMCO1, PNRC2, KIF13A, TPP1, KDELR3, USP32, ZDHHC23, ARL1, COG4, B4GALT2, RTN3, BAIAP2, FUT2, RAB41, PKN3, STC2, DAOA, UBXN2A, AZIN2, COPB1, TMEM87B, GBGT1, FCGR2A, ST3GAL2, GRINA, USO1, SLC30A6, CDC42, QSOX2, GLB1, TRIM3, ARF3, SLC35A2, HS3ST6, PRAME, PHEX, AP3M2, SAR1A, PAM, CLSPN, B3GALT2, GALNT18, DNM1L, PRKAA2, NOTCH3, AGTRAP, STK24, SEC14L1, SPP1, FAM3C, SCAMP2, NLRP3, DYM, GDI2, PRKCI, RAB38, WDR77, SYAP1, ERGIC3, PHTF1, AP3D1, EIPR1, SNAPIN, ABCC5, FIG4, LPCAT1, GFY, BET1L, MALRD1, CREB3, ATP11A, MMGT1, RNF148, SCOC, TMEM115, DENND4C, HEPACAM2, AP4M1, NEO1, MAPKAP1, OTOF, RAB6A, BSG, ATP2C1, HUWE1, FZD5, ARFGAP1, AP3S1, ARF6, MANEA, PPHLN1, TRIP11, GOPC, GOLPH3, USP33, AP4B1, MGAT5, RAP1GAP, FTCD, PIK3R1, PACS1, TNKS, GOLGA3, RAB18, CAMKMT, PAQR8, ADAM19, PGAP2, ATP11B, TCP1, TMEM130, TRIM68, UBAC1, STK16, POFUT4, TMEM43, PRRC1, GLT6D1, SLC35B1, PTGS1, CASD1, DRAM2, EXOC3, NCS1, LLGL1, TMEM79, DENND4B, STK26, ATP7A, XPR1, TNFRSF10A, VPS54, SLC29A3, RAB27B, INPP5B, GGA1, FMNL3, GAL3ST3, TMED4, RUBCN, PDGFRA, CSPG5, ENTPD6, CYTH4, ALX1, SCAMP3, CTSL, NDRG2, HIP1, RRAS2, RAB10, SNTB2, MAPRE1, DNAJC5, PROC, PRKD1, HS3ST1, KPNA2, GANAB, ZDHHC22, CLCN4, HTR5A, TLR1, GBP5, ZDHHC13, TLR9, HLA-DQB2, CLASP2, CST3, PDGFB, TBC1D5, PTPRN, PKMYT1, B3GALT6, TREML1, RAB7A, LMTK2, RAB11FIP5, DYNC2LI1, PAK4, IGF2R, M6PR, BCL9, MS4A4A, MARCHF1, RAB9A, EXT1, KIFC3, ZDHHC2, TJAP1, COPZ1, PPP2R3C, ARAP1, GGA3, CLSTN1, GALNT10, AP3B1, LTAP1, ACAN, C1GALT1C1, ATP8A2, LFNG, NOTCH1, A4GNT, DOP1B, APH1A, WDR44, FAM234B, AP1S3, ARFGEF2, COPA, CHST1, DEFA6, ARFIP1, SLC30A7, CYBB, RNF133, ST3GAL3, EXTL3, STX18, DYNC2H1, MAP4K2, ST6GALNAC4, DUSP10, PI4KB, FHDC1, FZD8, ATAT1, LHB, ZFYVE1, IL15RA, ITGA5, CHST9, ST6GALNAC5, CEP83, ATR, MANEAL, CSNK1D, RAB20, SGSM1, TMED5, SIPA1L3, ARL3, SYS1, KIFAP3, CHIC2, VAMP3, VRK1, NAA25, PRDM2, XYLT2, NCSTN, MS4A6A, RHEB, FBXW8, CLVS2, GORASP2, ARFGEF1, GAL3ST4, RFNG, RAB12, LEPROT, CALU, COG1, C17orf75, GKAP1, PPIL2, MVB12A, CNIH1, ECE2, ARCN1, HS3ST5, DYNLT1, RELCH, TMEM214, STRN3, SPEF2, SCFD1, BICD2, PIDD1, SLC35G2, B4GALT6, COPG2, SLC35E3, B4GALT5, MMD, PKD2, PDCD10, HDAC5, DDX31, KDELR2, UBA5, DEFB4A, NPC1, SREBF2, NLRP5, GALNT11, KIAA0319L, ATP9A, LTBR, CBL, OCRL, MAP2K2, PCSK5, RGS20, FAM241A, ZDHHC3, FUT1, TMC6, SART1, VTI1A, LYPLA2, SH3GLB1, RAB40C, COG5, GAL, MACF1, LITAF, CYTH3, RAB32, SNX17, HACE1, AKAP8, ARFIP2, PSEN1, CREG2, ATP9B, KIF20A, PTGES2, MIF4GD, ATG9A, STX16, ACER2, CHID1, SEC23IP, SCAMP4, PPT1, PKDCC, GAL3ST1, PHETA2, UXS1, RAB1A, AATF, ZDHHC18, CLN3, IFT57, STK25, JAKMIP3, TMEM165, OPTN, ZDHHC17, STIP1, ADAM10, CHPF2, ZDHHC6, ERGIC2, TAF11, CCDC88A, UNC50, MAPK3, MMD2, TMEM230, CTSC, CHST11, ZDHHC7, AP3M1, DOCK4, UGCG, SLC50A1, COG7, ARHGEF2, TGOLN2, HS2ST1, TRRAP, FAT2, SLC2A4, RGS19, TRAPPC4, TMF1, COPG1, SPPL3, ABCG1, B4GALT7, LALBA, VCAN, ARFGAP3, AGBL4, GLG1, RUSC1, RGP1, CLASP1, ENTPD4, RNF24, SDF4, GCC2, SLC30A8, VAPB, DCLRE1C, GOLIM4, RAB11A, RAB6B, PDE2A, ARHGAP4, CSDE1, KCNIP3, UNC45A, GOLPH3L, FKTN, B4GALNT1, HDAC3, PLIN3, MMP16, HYAL2, CAMSAP2, SMPD4, B3GNT2, PRNP, GORAB, GPR107, CIT, ZFPL1, KBTBD8, YES1, ZMYND8, AP1B1, CUBN, SLC35H1, CLINT1, RER1, YIPF5, HRAS, FAM91A1, STX12, MGAT4A, RXYLT1, RAB31, ROCK1, HID1, PLEKHA8, NEDD4L, MGAT4B, ESCO2, IER3IP1, B4GALT3, ACSL3, F2RL1, PSMG1, MSH6, CDK5RAP2, MINK1, GALNTL5, LAPTM4A, RAB29, GBA2, RAB7B, SLC9A7, TMEM167A, CHST10, HS3ST3B1, FGD1, ACER3, COPB2, BICD1, DBI, PTGFRN, RFFL, GKN1, GNAI3, GOLM1, F8, PIK3C2A, POFUT2, CLTB, RNF144A, ARF5, GBA1, AP4E1, TBC1D23, B3GNT9, POMGNT1, CSPG4, SCLY, RAB3GAP1, FLNA, TPST2, CHST5, DPY30, MYO6, EMP2, ADCY3, GFRA1, SLC35A4, PWP1, B3GALNT2, STX4, TEX261, SDC3, GBF1, VPS45, GPC2, NSFL1C, TVP23C, TBC1D20, LMAN2L, CLTA, SLC39A13, ZDHHC20, DBNL, STX6, AP1S2, ST8SIA4, GRN, GDI1, FAM20A, SEC23A, CHST12, SLC35D4, PCSK9, ABCB6, TLR7, RAB15, G2E3, GPHRA, SURF4, YIPF4, DNM2, MUC5B, GRB2, SLC35B2, YKT6, CLEC18B, PIKFYVE, RHBDF2, TRAPPC3, SELENOI

Column: Table_1.xlsx-Sheet1-Table_S1_Difference_analysis_between_normal_and_tumor_groups_of_LIHC
Caption: Click here for additional data file
Genes (239): SLC39A7, BCAN, CAT, CCDC170, A4GALT, S100A1, GOLM1, CHST6, BDKRB2, COG2, PKMYT1, CLIC5, CLEC18A, BICD1, F9, SCARA3, CLEC18B, LPCAT1, ARL2, CHEK2, DCN, TGM4, CASQ1, TLR9, ATP8B3, SLC35D1, TLR3, PLOD3, PDGFRB, RNF144A, SPEF2, DNM3, AP3M2, POLQ, LAT, ZFPL1, B3GALNT1, CALN1, PRELP, AGBL4, CREB3L4, PLPP3, PDGFRA, VPS45, PLK3, RAB3B, LDLR, MMP24, MARCHF4, RAB41, PRKAA2, S100A3, QPCTL, ARHGEF2, RAPSN, PRAME, ST6GALNAC4, MYMX, TRPC7, CABP7, PROZ, TMEM79, SYNE1, CXCL14, RNF24, APOA5, RND3, TRIM7, NDRG2, ESCO2, B4GALNT2, TLCD3B, CLN3, STIP1, ARL17B, KDELR3, CUBN, CLSPN, RUSC1, MAPK8IP3, MGAT3, TP73, FHDC1, ST3GAL3, STC2, RHO, MMP14, P3H2, BGLAP, WNT3A, DAPK2, ARHGAP4, ELAPOR1, FASN, RSAD2, RNF125, GFY, RHBDF2, CBFA2T3, PSEN2, FUT2, ID1, FUT1, ST6GAL2, ABCA7, PAQR8, PKN3, ABCB6, CPE, DEFA3, RNF183, CTLA4, MAN1C1, CD14, NOTCH3, B3GNT5, GALNT10, PDE2A, RMDN2, SORL1, RAB6B, CYP2E1, MAP2K1, GOLGA8B, PTPRN, CHST1, FGD1, ACAN, H1-0, DENND4B, CA4, ABCA12, CUL7, SIPA1L3, STEAP4, FTCD, ST8SIA6, ATP8A2, NMNAT2, CAPN8, TLR4, FAT2, VGF, PTHLH, EPHB2, FGF23, MDGA1, RETREG1, APLP1, FEZ1, PHEX, SORT1, MYRF, HHAT, BCL9, KPNA2, CHST10, TRAPPC3L, NECAB3, CRHBP, MALL, SPP1, CLVS1, B3GALNT2, GASK1A, CSPG4, B4GALNT1, GBP2, ESR1, PKDCC, SCLY, GPC2, GBA1, TMEM132A, JAKMIP3, ABCC5, KCNJ6, RGS20, CLTCL1, PARM1, GAL3ST4, CCDC88A, GCNT3, P2RX3, APC2, PLCE1, SCAMP5, MS4A6A, TEPSIN, CSPG5, ATP11C, LLGL1, HS3ST3B1, SLC50A1, LRRK2, NAA11, DCLRE1C, F8, B3GNT4, CHST4, MANEAL, STX11, BCAP31, GLA, RIC3, ZG16, COLEC10, SLC35E4, EXTL1, MS4A7, SMPD3, LIMK2, ST3GAL6, SCAMP3, MUC13, GABARAP, ATAT1, COL1A1, AVPR2, RAB40A, SERPINB9, MMP11, ASIC1, SGMS2, DSE, CABP1, CREG2, MAP6D1, PDGFA, GPSM1, LIPG, GPC3, AP4M1, BSG, NDST3, WNT6, KIF20A, ST6GALNAC5, GOLGA8A

Column: Table_3.xlsx-Sheet1-Table_S3_Expression_of_21_GARGs_in_the_three_dataset_samples
Caption: Click here for additional data file
Genes (22): PLOD3, BSG, DENND4B, RUSC1, RHBDF2, AP3M2, VPS45, PKMYT1, KIF20A, ABCC5, GALNT10, GAL3ST1, RNF24, ARHGEF2, SORT1, SCAMP3, GLA, SIPA1L3, BCL9, LLGL1, STIP1, ID1
